Gene lists read by software from the paper's tables and supplementary files (Rummagene). Names were converted to human gene symbols, whatever the organism studied; row order is not kept.

Genes (1829): PSRC1 HSPA9 DFFB KANSL1 TMEM98 NEK1 PTTG2 STK38L RALA IGDCC3 HMGB2 POLQ MT1E RUMY2 LARP6 PHF20L1 CALCOCO2 HMOX1 MGST2 TPMT USP42 TRIB1 TMEM141 DYNLT3 SDC2 ZNF641 SYTL2 UCHL3 RBP1 MIS18A CDKN1A PPP1CC TRA2B CPEB3 HELLS OIP5 IGFLR1 WASF2 TMPO KIF23 CD58 ASGR1 RACGAP1 UVSSA GINS3 GNA13 SLC35G2 MISP SAT1 SEC31A CHST13 BRIP1 EEIG1 RBM22 TESC LRRC45 NARS1 CFAP251 APH1A ALDH1A1 PITPNC1 IL17RB DHCR24 KRT80 FCGBP STMN1 SFXN2 RXRA ISX CCNE1 GALK1 ZNF395 PIP4K2B CADM1 IRAK4 CORT TTC39C SMAD2 HINFP HSPA13 PPARG HMGA2 TMEM37 NDRG2 S100P SSBP4 ATP2A2 ERBB2 FXYD6 UBL7 CAPRIN1 USP3 ZFHX2 ZNF146 PMAIP1 ARSL GAB2 KIF11 KLF6 CREB5 H1-4 FOXC1 GFOD1 FAM117A PDGFRL GLUD1 PLEKHO1 TUBB NCAPD3 MAFK PRR11 ANKRD10 NR2F2 NFE2L1 PDZK1 RTCA SLC25A25 NEIL3 AQP7 OCLN TNFRSF25 TUBA1B SPINT1 CHPT1 TMEM92 SAPCD2 MET LYRM7 GPR137B HMMR POLR3E RPRD1A RILPL2 SERPINA10 PAK1 ZNF652 ACOT2 TRAPPC6B JPT1 EHD4 UQCRQ ITPRIPL2 TRIM23 ATP5MG CYB5A GDF15 GSDME FEZ2 COL14A1 CEBPG EIF4G3 MCM5 FOSL2 ADPRM CNNM4 TCF20 OPN3 CYP2W1 NPAS2 AFF4 CDCA3 ACTA1 DUSP18 PTTG1 SMC1A NLGN4Y MPP1 DUS4L MELK DHDH VHL BHMT DAG1 HJURP SMIM29 ANLN ZNF37A YRDC H2AC20 BANF1 UNC5B MT1B RAB43 RRM1 LGALS3 BTBD7 H2BC15 MAP4K4 RMC1 RANBP1 MKI67 NDUFA7 MXD1 SP5 BAHCC1 HPR EPS8L1 RRAS2 NCR3LG1 MTCH2 GADD45B ALDH18A1 KIF18B JOSD1 RABL2A UNG MED30 ALDH3A1 CNP SH3RF1 SQOR TUBB2B ZNF583 C1orf115 ANAPC15 ALDH7A1 NIBAN1 SPCS3 NCAPD2 TK1 EBPL GEN1 UNC13D PIP4K2C AGA PLEKHH2 SLC16A6 KLF11 UBE2C TRPV2 AIFM1 C8B CACUL1 TNKS CEMIP ISG15 EPHA2 TRIM36 EPN3 CHMP4C ZNF473 P2RY2 RNF185 NAALAD2 DNAJB4 NDC1 MICAL2 FGB ATF3 TMEM35B ZNF516 TFPI CCDC112 GDE1 MCM6 JMJD7-PLA2G4B MAP3K20 PRDM11 SAP30BP SLC33A2 ECPAS HNRNPA1 KYNU FCGRT SERPINF2 GCLM MBNL2 KANK4 PAFAH1B1 A1CF SNX5 SLC20A1 ACOT9 KCNJ10 TANC2 ARFGAP3 PRDM4 TRIQK CPOX NAP1L1 PHLDB3 CDC16 CDKN2C SRSF12 TMEM86B DMD C6orf52 CCDC122 TPGS2 BTG3 FANCA PHLPP1 GCC1 PCYT2 DRC8 N4BP3 DHRS7 SLC12A6 NFKBIB GLRX DBI SNRPG CD55 CDC42EP4 IDH3A POGLUT2 PPP1R18 PROCR BCAR1 ID2 CCDC25 IGFN1 CDR2 IRS2 GTPBP2 CPNE8 GAS2L1 DHX32 CHST9 CEACAM1 FDPS TSLIG2 ZNRF1 RCAN3 APOF ADO DEPDC7 ATP2A3 WWC3 ANXA3 LRRC8C DYNC1I2 GLRX2 XIAP AEBP2 WBP2 ZNF354A MCF2L ZNF449 TMEM8B VSNL1 PRPF38A TBX2 CDC25A RAB22A MALT1 TCEA1 CAMSAP2 CPN1 DHRS2 HSP90AA1 RFC2 GSTM3 BBS5 HMGB1 UBAP2L GNAL MPP3 DNAJB9 AMT FNTA MYCBP GK GGCX DUSP9 PCNA MASP2 ATP6V0A2 WDR90 FTCD AMDHD1 PROZ COA3 ZCCHC4 GKAP1 SECTM1 ACSF2 KIFC1 SRSF3 SERPINA5 TST SRGAP1 GATD3 GREB1 MBD1 VTI1A POLD1 TFRC MCM4 CGREF1 OSBPL3 SOD1 PXMP2 HNRNPM HERC4 C16orf89 APOL6 TUBB6 FEN1 OLFML3 KLHL24 CDCA4 TMED9 FBL STRBP MDM4 KIAA2013 HPN SFN CENPM GSTT1 ZNF710 LDHA TNFRSF19 PPFIBP1 ZC2HC1A SAMD4A TMEM33 HSBP1L1 SLC25A36 TENT5A PARP4 SLC2A1 IER3 EFNA4 DNAJC12 KLF2 TMF1 GDPD5 UNC119B HNRNPA1L2 SKIL FAM3C NOL4L WFIKKN1 TCF3 TMC7 HDAC4 RRM2 EMC3 CEP290 ZNF25 FGA RASD1 PROSER2 YAP1 SLC25A10 PAQR4 KLKB1 KIF18A SGTB NEU4 SPRYD4 SLC25A27 TCEA3 ANKRD11 DNAJC18 ABCC6 GLT8D1 CX3CL1 NR1D2 DDIT3 NUDT1 REEP5 C1orf54 SNRNP48 SERPINA6 RSL24D1 NKAP SELENOS TMEM44 VASP LAIR2 AGPAT2 DLGAP5 HSD17B2 NDRG1 EIF1AX SEPHS1 CENPE CACNA1D SCYL2 PKDCC VRK2 KIAA1217 NRP2 LOC389831 ZMYM5 ICA1L ANP32E LDLRAD4 MT1A CCDC186 HMGCR WNT7B ACSS1 TAX1BP1 CLIP1 RAP2B S100A2 CETN2 PPP1R26 HMGN2 S100A11 RNF114 APOA5 RPL22L1 SKA3 SLC3A2 SYNE3 GSTA1 SMC2 FADS2 CDV3 PLA2G12B ETV5 AMZ1 BEND5 UBE2T FANCM ZBTB43 PAIP1 RECK CYB5D2 SERPINA3 APOBEC3C SPDL1 SMO FAM89A ATP5MF FLII SPMIP5 B4GALNT4 PFKP ANPEP NTHL1 CDK2AP1 GCNT3 VWCE AK4 CCDC174 C11orf96 B3GNT3 PKIB EFNA1 NDUFB1 C4BPB UBL3 SLC33A1 ERN1 BCL2A1 KAZALD1 CDC37L1 PPP2R3C GSTM4 SRSF1 P2RY8 TMEM268 UBR7 HSDL2 UPP1 QPRT ST3GAL6 HSBP1 SRP19 PLPP3 HADH SKIDA1 AQP6 TRIB3 PDE4D MAD2L1 TOP2A TNFRSF12A SMAD9 MICALL2 SLC23A1 FAM24B TULP3 GDI1 GOT1 SEL1L3 SLC30A6 C1S OLAH PRKAA2 NCOA7 KIF20B HP SOX9 CPLX2 WIPI1 PBK ASIC1 HIVEP2 UBFD1 TCF19 MEIS2 TTYH1 SEPTIN6 WASHC4 FYB2 PCSK1N CD63 AHI1 LRP10 CREBRF TNFRSF11A FBXO5 AXIN2 SMURF1 KDM7A CCNB1 HNRNPDL GIT2 DCDC2 EPS8L2 KRCC1 INPP1 IFT81 MPZL1 RBBP7 DYNC2I2 FNBP1L SLC44A3 ORAI2 MYO15B KPNB1 HSPA4 STK32C CDC45 ZBTB4 C9orf72 YKT6 IPPK RBBP4 GTPBP1 HASPIN HOXA4 IRF9 UBE2I MEI1 MOSMO SLC9D1 AP4S1 EBP ENC1 ARRB1 TTK MPZL3 ANKRD44 RSPH3 ANP32A SWAP70 CDH1 DNMT1 C3orf52 PLEKHB2 FAM43B CSNK1A1 SFT2D3 RPL27A WAC IL22RA1 CACNA2D4 UFM1 CMBL NME4 ABAT DBN1 RP9 PLA2G2A SELENOK CD9 WDHD1 TBC1D8B SRXN1 RAB3IP POC1A SLC6A12 KIF26B DHCR7 PMP22 CPEB4 OSGEPL1 MT2A TICAM1 PTPN21 ABCB1 UBE2K APOH H2AC14 TASOR2 KREMEN1 DDX39B TXNRD3 IDH2 SERINC2 RAB21 DNAJC10 SPTLC3 COL16A1 FGD3 SNX16 PXK CMTM3 USP6 CARD19 PLK4 RPL17 DLX2 PLEKHF2 ARL14EP NRBF2 PABIR2 IFRD1 BCL10 ELMOD2 ALDH5A1 GFPT1 LGALS2 RUFY3 LDLR CAT DCAF10 LARS1 SPTLC1 BAMBI ZFP69B SMIM24 FDFT1 HSD11B2 ACTA2 ITSN2 DNAH14 FMNL1 FN3KRP DDC CLGN NEDD4L CYP39A1 YARS1 SEC14L1 MMAB LPGAT1 HAUS6 DKK1 ZNF124 RPA1 ATP1A3 F11 TYW5 STX4 TIMM21 MAGED1 ATM SLCO2B1 GATAD1 PRELID3B CDK6 BIRC5 RHOF H2AC6 PPP2CB OBSL1 TATDN1 GINS2 SMC4 SCRN2 CDO1 ISYNA1 ALB ZC3H8 PAICS ABHD18 MTFR2 CEP170B PHLDA1 EME1 CCDC171 CDCA8 CCDC18 RASGRF2 VMP1 LCN2 MOCOS SLC7A11 TMEM97 LSM10 TIPE1 PASK PGM1 PSME3 CEP20 KANK1 MAPK13 ATP5MC1 BEX2 PABIR3 SUSD3 PCLAF C2CD2L DOK6 SORT1 ITPR3 KCTD9 RAB6A MTARC1 TF PCDHB5 LACC1 DDX46 E2F7 CCDC136 CLIC3 PPP1CB PAH HNRNPD GEMIN4 PPME1 PHLDA2 REEP6 HMGN3 LGALS1 MED18 GGH CACNB4 TTC39A KRT17 AHNAK2 MAP3K8 NFE2 DAO MTTP TRIM50 GEMIN5 IGFBP7 SPX SLBP TBC1D12 PLCH2 MARVELD2 CTHRC1 IQGAP2 BATF FGFR4 CHIC2 SULT1A2 RBPMS2 ZNF697 TESK1 TVP23B ZKSCAN5 IFI27 SAMD8 MGME1 ITPKA DDIT4 UBD TASP1 ARRDC3 RBM24 MAFF TM7SF2 PRNP NAGS TNNC2 STX10 MSH6 ORM1 IRX3 MED10 IL1R2 GINS1 BEND7 MYCL FUT1 ANG TTPA PITHD1 RELN MMS22L LURAP1L CBL DTYMK CRYL1 F10 COA8 EFHD2 TRMT5 TXNDC5 PGM2L1 PLCD3 CCNYL1 FAM174A MCM3 NDFIP2 S100A16 APOC3 FANCI AMPD3 CC2D1B AP1M2 MYCN CYP27A1 SPOPL SSBP2 PMEPA1 STAM2 FAM241A BBC3 MAFG LDLRAD1 KIF3C C3orf18 DHRS1 ZRANB2 ALKAL2 S100A6 NDUFB10 PTPRH PLIN2 CNN3 AP3D1 FABP5 STK4 FLNA ALDH1L2 DIAPH3 DCLRE1B GABARAPL1 HSPBAP1 C1orf50 PAQR8 NASP PWWP2B DNLZ LDHD ZNF367 PEAR1 PIF1 PRLR GPER1 TMX3 BPNT1 HGD SKA1 ACSL5 CARD10 EFCAB11 ALS2 CENPA MYBL2 RHOC DNAAF9 MAP1LC3B PCYT1A EIF1 ATP5MC3 PCBP2 C9orf85 SLC13A5 SP100 LONRF1 RBM18 ATXN7L3B FGFR3 IER2 ZNFX1 MARF1 PEG10 G2E3 HES5 ALDH1B1 TARS1 LYSMD3 SLC2A3 PCSK6 MINDY3 CST5 HBS1L PSAP FERMT1 SLC67A1 NUDT6 CRIP1 CCDC126 CCNJL WHRN RB1CC1 EIF2S2 SORD RRAGC APOOL HK1 C5 PTP4A1 PLXNA2 FAM199X RARRES2 ZNF165 ALDOC PRMT2IP NDUFC2 HIRA ABHD5 SMTNL2 HAUS7 SH3GLB1 PRADC1 FAM133B MTHFD2 H2AZ1 RASGRP3 FBXO36 PBXIP1 KLB RIPK2 WDR45B RAB11FIP4 NDUFB7 DCBLD2 APOA1 MRPL43 APOA4 YME1L1 ACAA1 GTF2E2 CDKN2B NQO1 TSPAN7 DGAT2 FYRD1 SPSB1 BMS1 TNS1 FOXA1 AIF1L RPA3 PDK3 RIMKLA HAUS8 TRAIP BCAR3 FLCN CLIP4 LMNB2 CHEK2 NREP TJP2 PEBP1 MMP11 GATA4 IGFBP1 EDN1 POLR2L ARK2N CBLL1 NHLRC2 SCD ABHD2 MCM2 WDR77 EIF5 ABHD3 TLCD2 ASH1L IDI1 PAFAH1B3 C2orf72 MASTL HSD17B1 SPARC SLC4A7 ANKRD1 LRP4 SLC22A15 UGT2B4 SLC2A4RG RIOK3 GTSE1 BEX3 TUBB8 ODAM FNDC4 CTSV ERP27 LGI1 SERPINA1 PIP5K1B HOXD1 RABGEF1 NUDT4 UGT2A3 HYAL1 RPL31 FHL2 CTSB CSNK1E ACTR3 BMP6 AFP DUSP12 FBXO9 SLCO4C1 KLF10 TRPC1 KLHL14 UHRF1 DEPP1 UBALD2 PTPRN2 TNNI2 SLC25A1 STEAP1 PARPBP SMURF2 ADGRG1 CTDSPL PRIMPOL ELK3 ASPH RGN VLDLR CHEK1 CIT PDCD6IP KDM1B BRAP ENAH SOCS6 ESAM SPRYD7 TUBB4B TSPYL2 SNRPF TMEM167B GJB1 LMNB1 PLSCR3 TIA1 CALML4 PTMA SNRPA STIL ZNF83 CNST ZNF319 CHCHD10 PHYHIPL SPEG FAM111B WARS1 NCOA4 PALMD DHX9 KNSTRN GSTA2 ZNF26 TACC3 H2AX SIVA1 SCARB1 KNTC1 PROS1 VPS37B GAS2L3 ATXN2L LRRC8E LAMP3 SERPINB8 TMEM107 VWA1 TMEM135 REEP3 ELP1 ACSL6 RNASEH2A HKDC1 SLC9A1 FANCD2 PFDN2 ACSS3 HIP1R KITLG MMACHC SYNE1 CGRRF1 GADD45A FREM1 AQP9 DSCC1 OSCAR TIPRL C1GALT1 STAR LYZ CARS1 ABCA4 SGK1 FAXDC2 TEDC2 CGGBP1 C5orf22 NUDT21 EGFR CCDC93 SSR3 POLA2 SESTD1 NFIL3 GSTA5 ABHD12 TAF1A ZNF568 ABCD3 FAM110C EPS15 RUBCN CDC42SE1 DSTN LAMC1 H1-5 IFIT1 ZNF274 CTNNBIP1 ABR CST3 MAT1A ACVR1 LYPD3 ATP11B GOLGA5 HMGA1 CD302 SLC2A2 CDCA5 FBXO30 CLSPN RAB10 ITIH2 DOP1B PDGFRB RPS6KA3 SPIRE1 ULK1 HSDL1 ZFAND5 HOMER2 CSRNP2 GULP1 NGLY1 RASSF4 RPF2 TUSC3 MCL1 RAB3B BAGE ASNS CD74 PLEKHM1 SALL2 CTSC CFB SH3BGRL ADRA2C ABLIM3 GCKR ARFGEF3 HNRNPR ACTR10 RHOD BHLHE40 SLC26A8 PXDC1 HLF RALGPS2 YJU2B PDCD10 CCPG1 KLF5 IQGAP1 SPRY4 GSTA4 ARHGEF5 SOX4 DNPH1 FGG SMG1 TTL PPIA TYMS CREB3L3 CCN2 FDXR NRM GEMIN6 PAWR ZNF264 MRPS10 ZFAND1 CKS2 CFI DNAJC1 FBXO42 SSTR1 NEK2 ATP5F1B FRAT2 MICALL1 KNL1 EXPH5 TLK2 BRD2 ASRGL1 MYO9A ANKRD42 EPB41 NDC80 ZNF222 ATP1A2 MTBP CCDC121 ADCY7 OPTN ZNF320 CLCN2 ATP6V0D2 IGFBP3 ANTXR1 EMP2 PLAUR SGSH SOCS7 CDCA2 C5AR1 PDLIM7 CEP55 AURKA NUF2 AGPAT3 FABP1 TPI1 APOB DCXR EREG CHAF1A ANXA6 ARL6 HSD17B8 PSMD2 SH3TC1 DIDO1 ZCCHC14 SEL1L PLEKHB1 AGMAT CCDC150 ELL2 IFNAR1 ZGRF1 CCDC34 STMN3 ATAD5 RNFT2 PAPSS1 PELO CTBP2 PDE3A KLHDC7B SNRNP40 PPM1H KNG1 DAGLA GBE1 FLOT1 RGCC ATF4 MIA2 SYNE2 TNXB MUS81 GNL3L HINT3 ATP7B PDIA2 MT1X HNRNPU GM2A ENPP3 IFI30 TMEM106C BEX1 SUV39H2 CRY1 CLDN19 AKNA DUSP19 RNF26 C3 ACTR2 INTS6 HSPE1 ASB1 C1orf216 ODR4 CTSH SHPK MT1H SPAG9 AKAP13 SERPINA7 U2SURP CRIP2 TRIM44 AGO4 ZBTB6 GPSM1 MBD2 DIAPH2 DDIAS HNMT MREG E2F1 TMEM54 HERPUD1 ZNF48 EPAS1 PRKAB2 TMOD3 PALLD ITPRID2 PRKCZ CSNK1A1L CDC23 KIRREL2 CKB SPAG5 PAK6 LIMS1 ECT2 RAB31 SMIM13 BRI3BP MFSD11 SLC22A4 BMP4 UQCR10 TFPI2 HTR7 ACOX2 ANTXR2 NCOA1 SERPINA11 ZNF777 SERINC3 ASPM APOM ATP1B1 NHERF1 SLC38A4 FAM111A ZBTB8A EGR1 PLPPR1 XPOT PTPN3 MSH2 TEDC1 YIPF4 CD109 MT1G NDUFA2 DYM SLC30A7 PAQR9 E2F2 RBM47 CDT1 CTH ESCO2 ITGA6 PRIM1 MINDY1 H1-0 NPNT ITM2B CENPF NMB SFRP4 ILF3 SNRNP25 SUPT3H TGM1 TPD52 CDKN3 PKMYT1 ALDH3A2 CHD2 CP THAP6 IFNGR1 DUSP1 SLC47A1 ATP5F1D RHOBTB1 ZNF251 ELAPOR2 TGFBR3 CPN2 RMI2 ZBTB41 PGAM1 RBM4 RHBG FZD2 SERPINC1 ZNF331 RAB5A THBS1 GPAM SLC41A2 PAGE4 SELENOP PYCR3 USP32 IBTK APOC2 LCN15 FNDC10 BCL2L1 NLRP12 ITPRIP FAM135A NEDD9 DUT TMEM183A CAPN2 SHMT1 PLEKHF1 TRAPPC4 ACBD5 CPB2 ITPKC ESPL1 LGR4 PRX RABL6 AMZ2 NCAPH STXBP4 DNA2 SP140 E2F8 MCM7 TICRR HEY1 CCNB2 CSRP2 FAM177A1 RPS15A ELP2 C22orf23 FBLIM1 PCSK9 DDX10 N4BP2 AGPS PGC LRRFIP1 NAPG RIPOR1 MYO5A PHC2 CCL20 EPHX2 MIER1 MYH10 SQLE KIF14 PVR FOSL1 CDC42BPA H2AZ2 SULT2A1 VASN PCGF5 BCLAF3 PXN PYCARD ISG20 SARDH BTG1 COPZ1 LMF1 ATP6V0E2 HPX MAP2K6 ISOC2 HNRNPA3 FOXJ1 SLC38A1 RGS20 CUEDC1 GPNMB IDS CDCA7 LSM14A ATAD2 LAT2 HS6ST1 IL6R DUSP5 LRRN4 ZPR1 MBP ARRDC2 ST6GAL1 MBNL3 CHAF1B MTRF1L ZFAND3 UCHL1 ELF1 CAST CAVIN2 IL4R PLEKHG5 FAM3B CA14 CHDH TTC19 RAPH1 DGAT1 SHC2 RAB17 SMPDL3A TMEM248 TCP1 GLUD2 FIRRM CELSR1 SYNRG ITGA2 CEP104 MAPK6 STC2 SLC26A11 WSB2 AKR7A3 CKAP2 RECQL4 TPX2 OTULINL NFXL1 CREBBP CEBPA GLRX3 DERL2 SHOC2 TFDP1 ATXN1 TRAPPC12 RBM34 BCAT1 GAMT LPP PRPH PALM3 TIMP1 TJP1 IL1RAP HM13 CCL26 GASK1B PROSER1 SERTAD1 UBE2D3 PTCD3 CRTC2 DONSON SHCBP1 SORBS3 YWHAZ ERCC6L EPO GSR TAS1R1 CSTA CENPK HSP90AB1 LIG1 TNS3 MAPK14 BCLAF1 GNE MBL2 CCL16 MSANTD3 DEPDC1 USP36 ENY2 TARDBP FILIP1L RHBDD1 GOLGA2 PATJ VEGFA DGCR2 GAREM1 SCML2 BMERB1 SPOCK2 NUSAP1 KLHDC9 AKR1D1 A2M COMT NCS1 ERVMER34-1 MORN4 TBC1D4 FBXO32 MMD SOWAHC RTKN2 CIRBP SEMA6B STAM MICAL1 SPMIP4 MKNK2 CHTF18 FADS1 KLHDC10 SCN1A SEC24D HPCAL1 GATA6 GMNN TTR OSER1 HERC3 SERPINF1 AGT TAFA4 GPCPD1 AURKB CLK4 TMEM121 ARL5B FLYWCH1 PDLIM1 DDAH2 SH2B3 SMOX OSGIN2 DYNC1LI1 TKFC TRIP4 RRAD SOWAHA CCN1 RAB15 MYBPH NCF2 PIK3CA SP110 AKAP12 ABCC2 C4BPA SH3BP2 SLC25A23 STARD10 CA5A LRTOMT MYNN SBDS HRK IL11 HBP1 CCDC50 GNB4 ATXN3 LMAN1 SAC3D1 RFTN1 CENPW RPAIN ITPR2 WDR41 GRB10 NSUN3 AP2B1 ASB9 ZDHHC14 TTC21B HBEGF PLAU EPB41L1 ATF7IP2 WDR72 EIF4E3 F2R BRCA1 C6orf132 USP18 FGL1 LEAP2 IGFALS XPR1 JAG1 ASAP2 CDC25C MSL3 ATOX1 STAMBPL1 JMY AQP3 BAX CPSF6 SESN2 PTPDC1 NPC1L1 SCARB2 TNFRSF10B ELOB CLIC1 PLEKHA8
Column: pone.0065569.s001.xls-Sheet0-Unnamed_2
Caption: down-modulated in HepG2 cells, while they were mainly induced in Huh7 cells (Table 2). **Tables S1**  Genes, differentially expressed in HepG2 cells (≥2 fold) following combined sorafenib+celecoxib treatment.(XLS)  Click here for additional data file

Genes (2244): TAS2R45 TUBB2B TTC39A VPS13A HMMR METTL3 HERPUD1 WASHC4 VRK2 PALMD RASSF7 TUSC3 AP2A2 ANKRD10 MTMR14 PECAM1 ACSS2 FGL1 ANXA4 ARMC8 CRBN FLRT3 ITPRIPL2 JCAD ZBTB40 PLEKHM3 ALX1 PLEKHA7 POLR2L CCL4 FADS1 PELI1 CKB TESMIN LLGL2 WARS2 ESPL1 TMPRSS2 ZNF331 KDF1 TMEM41B GSTA5 ADGRG1 PSPC1 TMX1 FDFT1 ACAP3 POGLUT2 FABP5 H1-0 KLF15 TRIM23 GET4 SIRT7 E2F7 DCUN1D4 HCFC2 ICA1 CDH19 TSPAN10 TNFSF4 RDM1 TRIM6 JAG1 FOS SUGP2 CLN5 CORO2A PER1 RHCG ME1 FGD6 VDAC1 TRIM66 ATP11A NDFIP2 CFAP45 MCOLN3 BROX LYPD6B PSMB8 ADCY9 ATG16L2 TIMD4 LYZ FAM111B ADAM28 BRI3BP PITPNA C11orf96 LPXN ZNF618 ACBD3 SMIM10 DMAC2 FEM1B PLXNA1 CCDC30 NRTN C1orf21 DGCR6L UGT2B10 CDC23 SAPCD1 SRPK1 MTTP PCDHB11 ELMO2 AFP MARCHF7 BIRC3 RIGI SHTN1 TCF25 SPOPL NID2 NAMPT PTDSS1 PWWP2B VMP1 SLC6A14 ACTB LRRN1 TAB3 DBI DOK7 LANCL1 TAF1L INTS11 CTSB SPTSSB SLC25A36 EGR1 ZMYM2 RAMP1 ZNF550 RRM2 KNTC1 JAML BEND3 CORO1B ATP6V1C1 TPGS2 TRAF6 VPS26C PLAC8 OSER1 SLC13A5 ZC3HAV1L SMPX HS1BP3 CCDC88A SLC20A2 CASC3 HINFP EFHD2 ANKRD36B CTNS ERICH5 RPP30 ATP6V1F KCNE3 SPINK1 AHI1 FAM111A PRMT2IP PHLDA1 SPRY1 H2AX ZSCAN5A SLC44A2 FEM1C FYRD1 ABAT RABL6 SPRY2 SLC25A38 DCAF13 MOGS AP1M2 NAA40 MBNL2 RBBP9 SHANK2 RUFY2 CFHR3 MT1B PURG VEGFA QKI GPR150 SCD DHX32 ALDH3A2 ZFAND3 RCBTB1 DNAJC27 GLCCI1 DKK1 HNF1B SERPINA11 TRIP6 DUSP6 SLC51B TBX19 GOLGA5 RPL23 BOD1L1 NLN ARID5B YIPF5 SEL1L MPC2 MT1X SLC3A1 ZFTRAF1 PLAG1 BRD4 GRAMD1A FZD1 CAMKK2 DAGLB RNF19B IRF5 DYRK4 ARL5B BCR ARRDC3 H2AZ2 LIMCH1 ACOX1 NRG2 BACH2 TMTC1 SLC6A12 EXOSC2 MIF4GD CSRP1 MYH4 MAGI1 AKR1B10 TMPO PRELID2 SYT12 STXBP4 MBP CCDC174 DUT TRAPPC6B GSAP PABPN1 SLC1A1 CAPN2 OSTM1 LARP6 F13B EPS8L2 NAP1L1 ARRB2 TXNL4B XCL2 IFRD1 ZRANB2 ARL5A FHIP2A MPZL2 SLC25A13 ACOT9 FRMD4A THSD7A MT1G FLVCR2 LMLN ATG101 MPDZ ESCO2 DYRK1A HDAC1 IDS NPPC P4HA3 CNNM4 HNRNPA3 SQLE HIP1R SRRT MT1A ZNF593 SAMD4A IFITM5 TMEM61 IER3 CARD18 MKI67 DHRS12 ABI2 CYP4F11 PCCA LOXL4 HKDC1 PLA1A TMEM138 SLC47A1 SAR1A PARP10 FARSB RBM4 GBE1 PIK3IP1 NFE2L3 WDR77 ENY2 ATP6V0D2 FAM76B IRF2BP2 C15orf61 TMEM177 GRIA3 ZNF274 DHX9 CEMIP2 TPI1 AHSG GID8 NFKBIE RALGAPA1 HTATIP2 EMD ARLN SERPINB9 IDI1 H2AZ1 PLEKHO1 C21orf91 MAP1LC3B MMS22L GLUD1 PTGR2 ZG16 LCE5A MXRA7 PPP1R9A EGLN3 HID1 RGS16 EGFLAM PNISR C7orf25 TNNI2 CTDSPL NEDD4L ARHGEF26 ZNF562 SALL4 TSLIG2 TMCC1 CSRNP1 KLB PAIP1 COPZ1 LAMC1 NEURL2 ZNF555 NOL8 C19orf73 CLEC2B BBS12 ITGA9 PREPL PKN1 TAF1D HOXC12 MTDH ARL6IP4 AMT PRMT6 ACVR2A STBD1 CD47 GINS1 ENTREP3 SMURF1 BIN1 GHR MYO5A BATF FOXO1 TMEM38A CGRRF1 AK2 OSGIN2 SCARA3 SLCO1B3 CPNE8 YIF1A PPM1A PROM1 MALT1 PERP SPARCL1 ZNF770 TIA1 LGI2 PINK1 ZNF395 HSD17B12 TRPV2 DCUN1D2 IARS1 HERC5 MANBA HTRA3 IRF4 DYNC1I2 OIP5 DHCR24 DNAJC12 DPH5 PRDX1 RP9 FSIP2 GIT2 ZEB1 CDCA7 ATP1A1 SELENOK ZC3H6 ABCA3 PARP14 PIP4K2B SLC43A3 NFKBIL1 ZNF623 SELENOM AGPAT1 ZSCAN10 COMMD1 ERVMER34-1 TMEM254 ZBTB43 GADD45A ZNF568 TRA2A CRYZ UBL3 GSTT4 WDR33 RABGGTB ADARB1 SRGAP1 VSNL1 NAPRT DMAP1 CCDC87 SKA2 AFF4 BEX4 BCORL1 ITSN2 TMED5 STYK1 GNGT1 TSPAN6 OGT SOX9 DNA2 PRKCZ CCDC57 CCDC149 ETV6 SLC12A7 CPB2 MTFR2 BIRC7 RTKN2 PPP1R13B ARMCX1 PCDH17 KLF6 SRP19 TCP1 TMF1 RPS2 MYH6 RNF166 VAT1 BRIP1 RHOBTB1 RAB11FIP4 F2RL2 ENOX1 RAB40C GCSH GLI4 MAFK NUCKS1 ELOVL6 GATA5 TRIM2 TOP2A ZNF704 FNDC5 CREB3 ZNRF1 BBS4 CD46 WDR81 ZNF449 FKBP3 KLHDC10 NKAP HNRNPR AKNA SLC9D1 PLEKHG2 RAP1GAP MYO9A IGBP1 TST MRI1 PARP1 PXDC1 ALAD COQ7 HOXB7 GGH SEMA3D SGPL1 PEAK1 TRIM50 GTF2IRD2 TNFRSF10B WNK4 NADK PSME3 SELENOS TRMT5 TBC1D1 OTUD7A DDIT3 SH2D3C C5AR1 ENPP3 ARGLU1 CENPE ADNP2 MICALL1 CFAP92 ECT2 MYO15B CAMK2D SYTL5 FNBP1 KNG1 THSD1 SMC1A DCAF7 DNAJB2 UBQLN1 TAF15 CCDC142 RUSF1 FBXO9 DAGLA MOB3B PDE5A CDC45 TADA2B TMCC3 IFT81 MINDY3 AS3MT CREB5 PTEN GINS2 RFTN1 RILPL1 ADGRL2 UNG IFIH1 NUDT19 PRDM16 NHLRC2 EPO TFDP1 SRI ITM2C HDAC9 MINPP1 RALGPS2 MGST2 MEIS2 SIGMAR1 HES4 RSRP1 SRSF1 PRPF38B DPP7 SMIM29 MBNL3 GLI1 SECTM1 TIGD7 RNF114 CD247 RALGDS SEPTIN7 AGTR1 SLC15A4 SMAD6 SERPINA6 BHMT2 AQR FOXK1 CCNB1IP1 GPR146 TMEM242 NFIL3 MRPL43 CDKN1B MSL3 CEPT1 CITED4 RPS6KA3 ASB6 PPM1K TMEM80 CIRBP SAP30BP DDX59 TCFL5 TMEM151A CDKN1C MAGED2 DUSP4 ZPR1 SF1 NME4 MORC2 ZFAND5 FBXO25 DPH7 CTPS1 LYSMD3 RIOK3 ZER1 BTN3A3 ZNF729 SLC9A1 ZNF292 EPB41 CPEB4 YTHDF1 ZNF319 CBL RANBP3 CP ITM2B ZNF79 DKK3 EFCAB11 DNAJB12 TMEM67 TM2D2 FST PHYHIPL RNF128 EFEMP1 FAM110B UTP15 SRSF7 PDK1 MTG2 SLC12A6 RAB8B TUFT1 GNG4 ICA1L OTUD7B LMNB2 XAF1 PRRC1 RCOR3 PLAT CYB5D2 MCM6 PUS7 DEAF1 PCDHB5 PTPN3 RDX SPRY4 CXCL12 FAM168A CATSPER3 KLF12 U2AF1L4 CTSC SMC4 CDC37L1 USP27X TIMM44 PPM1H ZC2HC1A CSNK1G2 BDKRB1 CANX RALGAPA2 PDE7A ZHX2 NOAZFP HNRNPA2B1 LEPROTL1 PSD3 GTSE1 CPSF6 ZNF610 HRK SFXN2 CRTC1 ISCU UGT2B11 CARD10 AADAC PEG10 MDM4 SLC1A3 SLC16A14 DUOXA1 TPCN2 ZNF585B LPAR1 GAB2 RAB21 FRAS1 MCM5 PSRC1 TESC HCAR3 XRN1 SASH1 MARCHF3 RNF216 ISG15 ERBB3 MYNN GPAM PIM3 APBA3 BRAP SLC16A4 ATXN7L3B C4BPA CERS1 FUT3 GAREM1 COL5A2 UBIAD1 DENND5B NSMAF ANKRD17 HGD CDK7 RAB37 MCF2L THOC2 LOXL1 CEP41 ZNF22 H1-1 SOCS2 AKR1C3 SEC22A SEMA6B GREB1 AP3D1 TNFRSF11B ZRSR2 HEATR5B FZD7 BTG3 MAP3K7CL PRIM1 CNOT1 SRP9 PFKFB3 PRLR PPIA LAMA3 FAM78A CTH EYS RRN3 SDSL AK4 RAB9A PAWR TLE5 SLC12A2 CLHC1 RSBN1 ACSL4 VGLL3 ASAH1 AKAP8L BCLAF1 STYX MID2 PGM2L1 EEF1A2 FDPS SHMT1 RCAN3 CXCL2 SCAP RTCB CBLC SETBP1 ARK2N KLF11 EPC1 KANSL1 ATP1B1 SHANK3 CPM AKAP12 FOLR3 TRIQK GCA SCRIB SH3RF1 EMP3 KLHL18 MSH6 ADAMTS12 SPPL3 PDCD6 ICAM2 WDR45B FBXO32 ADAMTS6 GINS4 LIG1 NUDT8 TBC1D23 PDE3A TF CHIC2 STAT5A SMIM8 HNF4A MTHFR OBSL1 SLC23A1 HSD17B2 PXMP2 ZNF281 SDC2 SMAD1 GNA13 BTBD7 GPR35 DUSP5 HELQ KIF5C AKAP13 MAP3K1 TTN SIAH2 UBE2N FANCM GOLM1 ZNF707 RBMS1 DMD LIPT1 DISP1 CYP26B1 OCLN LGSN CD8B C5orf22 DLGAP5 ZNF251 NUSAP1 WDR48 NFKBIZ TYRO3 TRIP4 PDZK1 BANP FAM50A ZC3H8 PRXL2C HLF SND1 COX6A2 MAP3K8 TAP1 NCAPD3 NCAPD2 ARL1 LYPD6 IP6K3 TM6SF1 CETN2 RRAD ZFAND2B LEAP2 MPP1 AQP10 CEP104 MXD1 ZNF407 KNL1 LRMDA HMGN3 SRD5A3 SHC2 ECRG4 NUP93 SLC41A2 PTPDC1 CFI ZNF264 EXTL2 SEH1L SH2B3 DNAJB5 CNTNAP4 ARNT2 DNAAF19 KANK4 DGCR6 KRT23 TYMS KLHL34 ID1 GOSR1 LRRC8E WDFY3 B9D1 TSSK6 DNLZ SLC33A1 PCGF5 KLHL21 YAF2 ATP2A2 CCN2 A2M CAMLG KIF23 CREBRF FBXO5 WBP2 DDX43 POLD3 ADAM22 PFN2 FAM241A RTCA USB1 TFPI TMEM106B BRD1 DUSP8 C1orf50 THSD4 PAPLN PLEKHF1 NMNAT3 TMT1B GGCX ACKR3 HUS1 PAK6 GADD45B ATAD5 ADD3 CPEB3 CHRNA3 CFH ANLN HS2ST1 LONRF2 MAX TYW5 DYNC2I2 PHLDB3 PPARGC1A CXCL6 CPVL PPP2R5E AKR1B1 RAB43 MPHOSPH6 ZNF124 SMARCC2 CREBBP ETV4 APOO CYTH3 EZH2 ONECUT2 POLQ MTURN PEX19 ABRACL CEP63 SLC40A1 MAPRE2 TK1 EZR CDCA3 GPD1L TRAF7 UTP25 UGCG MTMR3 CCNB1 C22orf23 RSRC2 OSBPL6 RAB17 MARCKS COG3 CA5B ACBD6 HNRNPM SULT1A2 ARPP19 RPL22L1 RBBP5 FANCA CNST HSD17B14 GOLGA2 ZNF227 XCL1 SLC51A MT2A NUDT6 STAM2 KIF11 CYCS SLAIN2 VPS11 HEXB DNAJB9 DAPK2 SRSF12 HSBP1L1 PSAT1 DDX1 CTNNB1 ANXA13 SLPI LPP KRT17 NACAD CRTC2 UHRF1 BOLA3 INTS4 NRP2 TUBB4B TFRC SSUH2 ALDOC RERE RAD51B SALL2 PLEKHB1 CAMKV CDK20 APOB NOX4 SEC31A DRAM1 HPRT1 GTF2IRD1 KLKB1 ZNF473 GATAD2A GJA1 WNT6 ESS2 VMA22 TRIM31 MSANTD3 BNIP3 GC SRXN1 SVIP KPNB1 GCNT3 TXNDC12 FOXA1 BATF3 GZF1 LMO7 LYPD1 RIPK2 MEGF9 FGF19 TCTN1 NIN NSD2 MED10 DLEC1 HNRNPA0 RIDA LYRM7 TMEM141 PPP1CB RPL22 GOLPH3L CLDN1 ATPSCKMT CXCL8 NEUROG3 MAP10 ARHGEF10 GBP1 TMEM121 SYNE3 GALT DYM SYNGR3 LTB CDK2AP1 CIMAP1C FABP1 AP3S2 SH3GLB1 LURAP1 GLDN CHST9 CLRN3 LRCH4 SETD5 MECP2 JMY SSTR2 C6orf52 CX3CL1 UQCC6 ROMO1 SORD INPP5K RNF144B DIP2C E2F2 APOC3 VNN2 PYGB IGFBP3 KLF4 WWC1 FBXO36 TMPRSS3 ANP32E DSTYK SLC30A1 BCAS4 MSX1 SUMO1 ATF3 BBS9 TICRR KDM2A DDX19B MBLAC1 YJU2B KLHL22 PLAAT2 ITIH2 MRAS CACNB2 PPP1R37 GBP3 CPNE1 SLC39A4 CTC1 STOML1 EPAS1 TRIB1 TGFBR2 WIPI2 HBS1L PLAGL2 TNNC1 NPFFR2 PAQR9 TLK2 CACNA1I EPB41L5 BTD ERCC6L TCF20 ZNF408 CENPF PCBP2 DPY19L4 EDN1 FGF5 AMACR VWA1 RALBP1 NIBAN1 C1orf54 CCDC186 HSPB8 FAM171B UBA7 SAT1 CHD9 ZNF559 GDNF FAM167A RNF213 NT5DC3 AGAP3 ZBTB49 TPM3 ALDH7A1 TPX2 CLEC4A HBP1 NRBP2 TENT4B DNAJC3 PPP1R3B JAK1 FAM174A PLEKHG3 IL23A UBXN1 SOAT2 MEP1A IRS2 ANKRD1 SLC3A2 FAXDC2 CLCN5 LDHA MIMS2 EIF2S2 BRCA1 CCNDBP1 C12orf75 SLC16A6 CYP51A1 ATP6V1E1 HPR TAPT1 SLC6A6 SLC47A2 DNAJC1 GJB2 CFHR5 HSDL1 ATP6V1H ZNF624 C9orf72 HSBP1 PDK3 DDX46 SGK1 SLC18B1 LAMB3 RAB3IL1 NDC1 UNC93A SEC11C RPP40 RPL31 XPOT APBB2 CXCL1 TMOD1 NCKAP5 CORT C12orf76 KLHL15 PPM1E TMCC2 CCDC112 C18orf21 SLC25A12 RANBP10 SEL1L3 ATAD2 GSTA4 GSTA1 PSEN2 CCDC93 SP110 HMGN1 ATP6V1B1 PLEKHB2 PEA15 PROS1 NELFCD PACS2 AEBP2 GNL3L KLF16 MBNL1 CMTM8 NOPCHAP1 RPS15A CLK1 UNKL RNF32 MIA2 LIG3 FSTL4 EBP PCMTD2 SETD4 ST6GALNAC5 KRT80 IFT70A OSR2 CERT1 SCARB2 KAT5 PPP6R2 NOSTRIN UBXN6 OPTN PPP1R16A NOL4L BTG1 AGO4 DIP2B ACR DSCC1 HMGA2 GNG12 PELO GTF2H1 TMEM65 ABTB2 MIIP SNX12 ME3 JDP2 DARS2 ALG8 GGNBP2 ANAPC15 MLLT11 S100P PTGES GPR137B WIPI1 RNF112 ZNF524 LEPROT ANKRD13A ZMYND8 ZNF320 TRIM35 NR2F2 GABARAPL1 MACF1 CDKN2A MBL2 GPRASP3 S100A6 GRID1 CNIH3 CLCN7 SMPDL3A MAL2 CNN3 LGALS2 STK33 CD55 SMAD9 CLIP1 CEBPA PRKDC NFKBIB CFAP91 COCH TUBGCP3 LSM14A CDK6 ANXA3 C6 UBE2T LIN54 ZFP36L1 MCAM SMAD2 LRRIQ1 RMC1 TSEN2 DHCR7 TCP11 N4BP3 PLA2G4C SLC26A11 CAST AGPAT3 BMP4 DRAM2 U2SURP AZGP1 DNAJC18 SPTLC3 GRIN2D ADAT2 JADE1 SMO LMAN1 BHLHE41 CIT BBIP1 PCSK9 MAP2 ARG1 NR1D2 DHDDS ACLY OAT PAPOLA DEK OTUD1 ABCC6 NKD2 ZBTB8A RBP4 PGK1 RBM18 ASPH RGS9BP UQCR11 ENC1 OGDHL PRKACB VPS26B KDSR MKRN1 PAK5 ADGRL3 JAKMIP3 OXTR PRDM4 HSD17B1 APOH IFIT2 FNBP1L TSPAN8 PIAS1 PIR CFAP251 LRP8 KITLG ABCB6 TSPAN11 FAM13A ATP6V0A2 KIAA1671 HLA-B ZNF48 SEC14L1 FLNC KIAA1217 ELL2 NSFL1C CXCL10 ZFYVE1 FAM162A POLR1D CCDC122 CTU1 LEP USP36 SP5 LRP10 IL1RAP BAHCC1 HP TRIB3 OSBPL2 TMEM86A MT1F ZNF207 LURAP1L UAP1L1 UNC45B KLF13 CTNNBIP1 CYP3A7 BAZ2B UACA ABL2 REEP5 HNF1A XTBD1 PIGZ PDLIM5 CBY2 PTP4A1 ALB MYCBP PARM1 PTPRR GEMIN4 RB1CC1 HINT3 BBC3 SOX3 SLC20A1 KLF7 UPP1 IL22RA1 THAP8 PDE4DIP RMND5B ARK2C HS3ST1 PIF1 SEPTIN9 NDUFC2 ABHD18 SEMA3B UGT2B4 ASF1A TMEM51 VASN RFX3 IQCE FOXC1 GNAL LENG8 MAN1A1 ZSCAN9 FAM107B GZMK FAM91A1 DDX49 MFSD11 TIPIN SLC36A4 B3GALT6 HNRNPD BCL2L11 IVNS1ABP PTPN18 RUBCN MOSMO JMJD6 ZNF257 AFG1L BUD31 APOM PRKAB2 IKBKB EXOC4 TM4SF1 IGFALS SCG5 GOLGA6L1 KIF9 GPR153 GNL2 RFX2 H2BC15 RNH1 ABLIM3 GDPD3 AKAP9 FBXO6 FAM24B C1S GNG10 CAPN1 CLK4 PLEKHG4 CEP250 CBFB PDGFRB PIP4K2C RPA1 PPTC7 KCNE2 AAMDC ITGAV LAPTM4B ZBTB2 SPRING1 LBX1 IFT80 BEND7 RUBCNL C2CD2L ALDH1A1 RNF6 HS3ST3B1 NES DUSP26 MED16 SIX4 TGM1 RBPMS RHOBTB3 CCR6 TBC1D8 ST7 TEF P4HA1 GPSM1 NPAS1 ATOSA MKNK2 RILP GPX3 UBE2V1 MT1H IGFBP6 FGFR3 PTPRH EME2 DMXL1 BFAR ABCC2 PPP1R14A ISG20 MMP15 BPGM FAM89A RECK ZNF70 PYGM TRIM4 ARSL GSR NAT8 FAM193A DPYD CHKA SNX8 CDCA2 ID2 PTMA TBC1D15 INTS15 SLC30A2 ATG2B SGTB PAFAH1B1 RBBP7 ABI1 DNAJC11 P2RY6 SPINK4 CEBPG C16orf89 LRRFIP2 ZNF333 BAIAP2L2 SFPQ WDSUB1 PNRC2 TDO2 NAA60 HIBCH APOA1 BCAS2 ZNF197 BCAR1 PNPLA4 GNG2 COL14A1 RBBP4 PRSS23 SETDB2 FBXO38 SUSD4 WBP1L IGF2R TMLHE SUPT3H B4GALNT4 CLGN CCP110 ITPR3 CLNS1A RAPGEF6 SLC22A15 LTAP1 DYRK3 PAICS MRPL52 RNF38 OLFML3 AFF1 ASAP2 FKBP1A CD2BP2 MAGT1 NR1H4 LGALS14 DTD2 SREK1 SINHCAF DNMT3B DCAF4 LUC7L3 CRTC3 SPRYD4 TRIM8 RNF31 SULF2 DOCK8 ABCA7 PPARGC1B LGALSL GDA CCL20 CALCB PRDM10 BCAT1 FSD1L NR3C1 CD302 CCDC59 SUPV3L1 GCLM DUSP10 ZDHHC11 NOB1 HELLS IGFBP1 PCLAF HM13 SFRP4 HNRNPA1L2 TUBA1B DAPK3 ARFGEF3 MSH2 CDC42EP5 SPA17 CHMP4C DUSP16 HHEX PROSER2 COA7 NSMCE2 HMGB1 TSHZ2 NACC1 NKTR NREP RNF185 NUDT9 CAVIN1 CABLES1 PUSL1 SPRR2G PRP4K IL6R NQO1 DPYSL5 TLE2 SPINT1 RDH13 GNPDA1 FOXN4 SGSM3 VPS13B EIF5 MAFB KIF14 EIF1 LRRC37B CDV3 PGAM1 NKX2-1 TMED10 AGMAT SLCO1A2 LPAR6 PTP4A2 TRA2B REEP3 SPHK2 THBS1 MBD5 MCM4 HSPE1 LDAF1 LNX2 MSRB3 DHRS2 ETV1 HDAC4 SERPIND1 GRB10 TNFRSF9 RAB32 FAM76A EGFR LIMD1 CNKSR3 G0S2 MAT2A CSNK1A1 NUPR1 SLC2A13 SLC7A11 THUMPD2 ARMCX6 SEPHS1 TNKS TCF3 XIAP HNRNPDL TNFRSF14 AKAP17A RAB22A SMTNL2 MYO9B ZNF83 TARDBP IFT57 ARHGAP29 SUB1 CXorf38 RBX1 DDTL MARVELD2 LAMTOR3 SLC22A9 SYTL3 IP6K1 SDCBP NEDD8 CUX2 TBX15 IZUMO1 SOD1 PSMD1 KIF18B NDRG4 NTN4 GPR20 AGPS POMGNT1 DZIP1L NONO SMARCA2 APOBEC3A LIN7C PAK1 ZMYM5 WDR1 HEXD MAPK14 RAB6A KLHDC7B SIGLEC5 DESI1 WHAMM DPY19L1 RAD9B ZNF789 TASOR2 ACADS MT1E OLFM3 NASP UBE2K AQP7 PPP1R9B RASAL3 RAB11FIP1 NFXL1 PFKFB4 FA2H GCNT1 HP1BP3 C5 ZNF710 SP100 KMT2A R3HDM2 NUDT21 FOSL2 PTTG2 DHRS3 TMEM98 PLOD2 ZNF350 C9orf85 FGA TMEM185A PIAS2 STMN1 C2orf76 CAV1 SLCO2B1 DCAF6 FLYWCH1 ELP2 HOXA5 CBX5 DIDO1 FRMD6 RMND5A CLDN3 DNAJC15 ACSS3 ADM5 ELMOD2 RAB33B CEP120 MAFF TUG1 SFSWAP INSIG1 ZNF581 GLCE C12orf57 ZNF140 UBE2C SMIM24 CPEB1 EREG ENAH CHST3 MED15 MCCC2 RABL2A DUSP1 DOP1B EBLN2 HSPBAP1 S100A9 PCDHB2 DNAH5 KLHL24 OTULINL PRTFDC1 DLX2 CAT RGCC TTL CENPI PYCR3 MCUR1 SPTLC2 TMBIM6 EMB CLCN2 BAIAP2 ANGPTL3 RRAGC GFER HES7 TMEM154 CREB1 RIMKLB WDR7 TBL1XR1 PTPRJ PTBP2 AP2B1 INSR AMIGO2 ACBD5 LAMP3 MACROD2 ST6GAL1 SLC19A3 PTPRE VTI1B ERP27 VILL GKAP1 SPAG9 PLD1 GTF3C2 ZBTB21 RASSF5 E2F8 ZNF165 SYTL2 SUMO3 STMN3 CTAGE1 ALDH5A1 ASIC1 SP140 LAD1 PTPN21 CD44 SNX10 TTC9C RAN GDF15 UCHL1 RAB11A PRR7 NOP53 TCF19 PGGT1B HMGCS1 ITGA2 IRX3 LSM10 COL4A5 CCND1 TANC1 ZBTB18 RFESD ACTN4 ACY1 SRSF10 MGST1 CXCL5 JPT1 GATM OSBPL3 ADAM18 S1PR1 DOCK11 ASRGL1 NEURL3 CPT1A PABIR3 LGALS8 BCLAF3 CEP89 PIP4K2A PPP2R2A SLC5A12 PHKA2 GNL1 SEPTIN10 TBC1D5 FADS2 PRRC2B RRP8 RCAN2 PTTG1 COMT SCARB1 LYSET TMEM97 DCAF10 PLAAT3 YIPF4 ZNF641 ETV5 PVR PRDM11 HIVEP2 GADD45G IL13RA1 UBAP2L PRPH SREBF2 CCNG2 EIF1AX MCM3 VTI1A ZNF669 MESP1 TM7SF2 ATXN3 ATF7IP2 SLC4A4 GRN WDR55 SEMA6A GTPBP2 ASL ADPRM RUMY2 ZIC1 GAK HNRNPU NR2E1 AHCYL1 SOBP TXN NT5E YPEL4 RIBC2 ORM1 NXT2 GCC1 SLC27A2 NEK1 GSTA2 SAMD8 TDRKH HERC6 TAMALIN BIK ARHGEF16 ANO3 GPATCH1 ATP7B MAF ID3 FLCN INTS12 SULT1C2 SWAP70 RPF2 YPEL2 FKBP9 RMND1 SPON1 TCIM UCP3 HSD11B2 NEBL ANXA1 RMI2 LPGAT1 C5orf47 GPATCH2 SLC19A2 ABCB7 MBD2 SCML2 FKBP7 HDAC5 ZNF622 TMEM140 SYNE1 ZNF777 NAPG NSUN3 ACSL6 PRNP WASF1 AEBP1 SERAC1 N4BP2L2 SPINK6 CLSPN PPIL6 AMZ1 GSTM3 TACC2 SSR3 RPS27L MESD MEX3D ANO1 SNRNP25 TUT1 SLC44A3 CCNE1 CHD1L SERPINA3 ARHGAP25 PTCD3 COL16A1 FBXO42 SYT11 SAV1 PGRMC1 FYN SPTLC1 BTN2A2 ELOVL7 HMGCR SP1 EMP2 SPTBN1 STN1 HNMT ZNF26 ASPM CPN2 SOWAHA RFLNB TYW1 ARID2 TIPE1 CKAP2 TRABD KATNA1 NPM2 PPFIBP1 VAC14 AMOTL1 P4HA2 PRPF6 SLC16A3 SPSB2 HNRNPA1 HNRNPH1 SAT2 OLA1 SH3BGR USP6 TMEM237 NEU1 SORCS2 COA8 RNF186 HMGN2 CC2D1B CSRP2 LRTOMT YKT6 TYMP PRPF38A SAPCD2 ANP32A MLLT10 CCDC102B TRMT44 GLUD2 FZR1 ST3GAL5 PBRM1 SNX16 MPPED1 GUF1 IFITM10 MRRF PCNA MX1 EIF4E3 STX10 MMD SLC25A25 PRR11 NAGK PCDHB6
Column: pone.0065569.s002.xls-Sheet0-Unnamed_2
Caption: cells, while they were mainly induced in Huh7 cells (Table 2). Tables S1 and **S2**  Genes, differentially expressed in Huh7 cells (≥2 fold) following combined sorafenib+celecoxib treatment.(XLS)  Click here for additional data file

Paper: PMC3680460
